Gene lists read by software from the paper's tables and supplementary files (Rummagene). Names were converted to human gene symbols, whatever the organism studied; row order is not kept.

Genes (5): IL22, IL11, IL13, IL26, IL2
Column: ijms-26-08620.nxml-Table_4-Interleukin

Paper: PMC12429620
